Source: Rummagene, which extracts columns of genes from supplementary tables. Genes are given as human symbols even where the study used another organism, and not in the table's order.

Genes (12): ABCB5, AQP9, BTN3A2, CYP4F2, GALR1, HLA-B, HNRNPH1, IMMP2L, MICA, MICB, RSRC1, UQCC1
Column: pone.0120212.s003.docx-0-Unnamed_2
Caption: of less than 10–4, and another 577 SNPs showed significance of less than 10–3 (**S1 Table**)  Summary of loci associated with DDH in GWAS discovering stages.(DOCX)  Click here for additional data file

Paper: PMC4388640
